Paper: PMC10655372
Gene lists read by software from the paper's tables and supplementary files (Rummagene). Names were converted to human gene symbols, whatever the organism studied; row order is not kept.

Column: 12864_2023_9789_MOESM1_ESM.xlsx-TableS4_RefSeqVariants-Unnamed_3
Caption: and 9.7 kb in length in blood DNA samples from 93 unrelated individuals (Table **S1**)  Additional file 1: Table S1. Details of all individuals analysed in this study, CR-predicted haplogroups, and sequencing methods. Table S2. Barcode combinations used for Nanopore sequencing. Table S3. Indels observed in Nanopore data from 93 domestic cat mitogenomes. Table S4. Variants specific to the domestic cat mitogenome reference sequence. Table S5. Variants list showing phylogenetic status. Table S6. Sequence variation in the RS2 repeat array
Genes (10): MT-ATP8, MT-CO1, MT-CO3, MT-CYB, MT-ND1, MT-ND2, MT-ND4, MT-ND4L, MT-ND5, MT-ND6
